Gene lists read by software from the paper's tables and supplementary files (Rummagene). Names were converted to human gene symbols, whatever the organism studied; row order is not kept.

Genes (12): ATF3 ATP2A2 CSRP3 CYFIP2 FHL1 FOS GNG2 ITPR1 MAFF MYL2 TNNC1 TPM3
Column: 41598_2020_Article_70190.nxml--Upregulated_DEG
Caption: mice (Fig. 7). Identities of these differentially expressed genes (DEG) are listed in Table **4**  Muscle ingenuity analysis of canonical signaling p thways in wild type CKD mice versus wild type control miceATP2A2CSRP3CYFIP2FHL1GNG2MYL2TNNC1TPM3Downregulated DEGATF3FOSITPR1MAFF

Paper: PMC7447759
